Paper: PMC12197045
Source: Rummagene, which extracts columns of genes from supplementary tables. Genes are given as human symbols even where the study used another organism, and not in the table's order.

Column: sensors-25-03630.nxml-Table_1-Parameter
Genes (5): LTA, PAEP, RELN, PLOD1, LIAS
